Paper: PMC8631290
Source: Rummagene, which extracts columns of genes from supplementary tables. Genes are given as human symbols even where the study used another organism, and not in the table's order.

Column: fmed-08-719899.nxml--Unnamed_1
Caption: 332 subunits, which may be part of self-regulation of LN-332 synthesis by amniotic cells (**Table 5**)  Summary of significant effects of LN-332 on proliferative activity and specific markers of pluripotency, adhesion, immunomodulation and differentiationITG A6ITG B1ITG B4LAMA3LAMA5LAMB3SSEA-4KLF4HLA-ABCHLA-GDESNES
Genes (7): DES, HLA-G, KLF4, LAMA3, LAMA5, LAMB3, NES

Column: Table_1.DOCX-0-Gene
Caption: noticeable in the case of LAMA3, LAMB3, LAMC2, ITGA6, ITGB4, NES, and ENG genes (**Supplementary Table 1**)  Click here for additional data file
Genes (14): CD44, DES, ENG, HAND1, ITGA6, ITGB4, KLF4, LAMA3, LAMA5, LAMB3, LAMC2, NES, NT5E, PIK3R5
